Gene lists read by software from the paper's tables and supplementary files (Rummagene). Names were converted to human gene symbols, whatever the organism studied; row order is not kept.

Genes (46): CNTNAP3 IDI2 SLC25A42 NR4A2 ID3 PLEKHA1 DDIT4L GPATCH4 ZNF439 TUBGCP5 SLC22A1 MRPL34 FGF13 ECHDC2 LTB RRM1 CHD1L MAP2K7 TOMM40 ABCC2 G0S2 PSMC3 ZNF202 ZNF141 NOG BMX NOP53 RNF126 PHETA1 PIAS2 SNX22 TEX10 IL2RB SMARCA4 FLT3LG PPIL2 PRPF19 DNASE1 ABT1 SFXN2 CXXC5 VPS13D KIF4A MBTPS1 GALNT14 ANKRD36
Column: 12920_2019_566_MOESM3_ESM.txt--NODE
Caption: list of genes in the differential expression analysis is summarized in the Additional file **3**  : The file netcompbiomarkers_1395.txt lists the 47 genes identified as having statistically significant differences in centrality value between stroke and control (TXT 2 kb)

Paper: PMC6686563
